Gene lists read by software from the paper's tables and supplementary files (Rummagene). Names were converted to human gene symbols, whatever the organism studied; row order is not kept.

Genes (9): GNAS, STAG2, TET2, CBL, PIGA, ASXL1, DNMT3A, TP53, LAMB4
Column: 41408_2018_Article_107.nxml--Gene
Caption: In RA patients, DNMT3A mutations were the most common, TET2 mutations ranking second (Figure **1**)  Clonal hematopoiesis mutations discovered in the studyGNASTET2CBLDNMT3ATP53ASXL1LAMB4PIGASTAG2

Paper: PMC6066480
